Source: Rummagene, which extracts columns of genes from supplementary tables. Genes are given as human symbols even where the study used another organism, and not in the table's order.

Genes (21): ALDOB AQP1 CD99 CHCHD2 DBNDD2 DCN DSTN GPI HK1 KARS1 LTF MT-ND2 NPM1 OSTC PDGFA PHGDH PKM PPDPF RPS20 SH3BGRL3 VTN
Column: ppat.1008815.s008.docx-0-S3_Table_List_of_RT-qPCR_primers
Caption: plasmid (TaKaRa-Bio, Shiga, Japan) according to the manufacturer’s instructions. Primer sequences are presented in **S3 Table**  List of RT-qPCR primers.(DOCX)  Click here for additional data file

Paper: PMC7470321
